Paper: PMC5652602
Gene lists read by software from the paper's tables and supplementary files (Rummagene). Names were converted to human gene symbols, whatever the organism studied; row order is not kept.

Column: DB161253SupplementaryData2.xlsx-ST3-Unnamed_3; DB161253SupplementaryData2.xlsx-ST4-Unnamed_3
Caption: Supplementary Tables
Genes (83): ADAMTS9, ADCY5, ANK1, ANKRD55, AP3S2, ARL15, ASB3, ATP8B2, BCAR1, BCL11A, C2CD4A, CCDC85A, CCND2, CDKAL1, CILP2, DGKB, DMRTA1, DNER, DUSP8, DUSP9, FAF1, FTO, GCC1, GCK, GCKR, GIPR, GLIS3, GPSM1, GRB14, GRK5, HLA-B, HMG20A, HMGA2, HNF4A, IGF2BP2, INAFM2, INS-IGF2, IRS1, JAZF1, KCNJ11, KCNK16, KCNQ1, KLF14, KLHL42, LAMA1, LPP, MACF1, MAEA, MC4R, MPHOSPH9, MTNR1B, NOTCH2, PAM, PAX4, PEPD, PPARG, PRC1, PROX1, PSMD6, PTPRD, RASGRP1, RBMS1, SGCG, SINHCAF, SLC30A8, SPRY2, SRR, ST6GAL1, TBC1D4, TCF7L2, THADA, TLE1, TLE4, TMEM154, TMEM163, TP53INP1, UBE2E2, VPS26A, WFS1, ZBED3, ZFAND3, ZFAND6, ZMIZ1

Column: DB161253SupplementaryData2.xlsx-ST3-Unnamed_17
Caption: Supplementary Tables
Genes (8): ACSL1, HMG20A, MAP3K11, MNT, MTMR3, SYMPK, UBE2Z, VPS33B

Column: DB161253SupplementaryData2.xlsx-ST8-Unnamed_1; db161253.nxml--Locus_name
Caption: Supplementary Tables
Genes (13): ABO, ACSL1, CMIP, GIP, GLP2R, HLA-DQA1, HSD17B12, MAP3K11, MNX1, NRXN3, PLEKHA1, SLC35D3, ZZEF1

Column: DB161253SupplementaryData2.xlsx-ST9-Unnamed_2
Caption: Supplementary Tables
Genes (58): ADAMTS9, ADCY5, ANK1, ANKRD55, ARL15, BCAR1, BCL11A, C2CD4A, CCND2, CDKAL1, CDKN2A, CILP2, DGKB, DUSP8, FAF1, FTO, GCK, GIPR, GLIS3, HMG20A, HMGA2, HNF4A, IGF2BP2, IRS1, JAZF1, KCNJ11, KCNQ1, KLF14, KLHL42, LAMA1, LPP, MACF1, MAEA, MC4R, MPHOSPH9, MTNR1B, NOTCH2, PAM, PPARG, PRC1, PROX1, PTPRD, RBMS1, SLC30A8, SPRY2, ST6GAL1, TCF7L2, THADA, TLE1, TLE4, TMEM154, TP53INP1, UBE2E2, VPS26A, WFS1, ZBED3, ZFAND6, ZMIZ1

Column: DB161253SupplementaryData2.xlsx-ST12-Unnamed_1
Caption: Supplementary Tables
Genes (18): CHAMP1, EIF4E2, ELOC, ESR1, ESR2, GSK3B, HDAC7, KLHDC2, MARK3, MED1, NCOA3, NCOA6, NFKB1, PRRC1, TBC1D4, TRRAP, TSC1, TUT1

Column: DB161253SupplementaryData2.xlsx-ST13-Supplementary_Table_13_Genomic_annotations_tested_for_overlap_with_credible_sets
Caption: Supplementary Tables
Genes (48): ATF2, ATF3, BHLHE40, BRCA1, CEBPB, CHD2, CTCF, E2F1, E2F4, E2F6, EGR1, ELK1, EP300, FOSL2, FOXA1, FOXP2, GABPA, GTF2F1, IRF1, JUN, JUND, KDM5A, KDM5B, MAFF, MAFK, MAX, MAZ, MXI1, MYC, NFYA, NFYB, PHF8, PML, POLR2A, POU2F2, RAD21, RELA, REST, RFX5, RUNX3, SMC3, SP1, TAF1, TAF7, TBP, TCF7L2, USF1, YY1

Column: DB161253SupplementaryData2.xlsx-ST13-Unnamed_1
Caption: Supplementary Tables
Genes (50): ATF1, BACH1, BCL3, BCLAF1, CBX3, CCNT2, CREB1, CTCFL, EBF1, ELF1, ETS1, EZH2, FOS, FOSL1, FOXA2, GATA1, GATA2, GATA3, HDAC2, HMGN3, MAFB, MEF2A, MEF2C, NFATC1, NKX2-2, NR2C2, PAX5, PBX3, RBBP5, RCOR1, SETDB1, SIX5, SP2, SPI1, SRF, STAT1, TAL1, TBL1XR1, TCF12, TCF3, TEAD4, THAP1, UBTF, USF2, ZBTB33, ZBTB7A, ZEB1, ZNF143, ZNF263, ZNF274

Column: DB161253SupplementaryData2.xlsx-ST13-Unnamed_2
Caption: Supplementary Tables
Genes (49): ARID3A, BATF, BCL11A, CEBPD, CHD1, CTBP2, ELK4, ESR1, ESRRA, FOXM1, GTF2B, GTF3C2, HDAC1, HDAC6, HDAC8, HNF4A, HNF4G, HSF1, IRF3, IRF4, JUNB, MTA3, MYBL2, NANOG, NFE2, NFIC, NKX6-1, NR2F2, NR3C1, NRF1, PDX1, RXRA, SAP30, SIN3A, SMARCA4, SMARCB1, SMARCC1, SP4, SREBF1, STAT2, STAT3, STAT5A, SUZ12, TFAP2A, TFAP2C, TRIM28, WRNIP1, ZKSCAN1, ZNF217
